Source: Rummagene, which extracts columns of genes from supplementary tables. Genes are given as human symbols even where the study used another organism, and not in the table's order.

Genes (58): ANXA6, ARHGEF2, ATF4, BAK1, BCL10, BNIP3, CASP1, CASP5, CD24, CD5, CRIP1, CTNNA1, CXCL12, EYA2, FAIM, GATA1, GNAI2, GPX1, HGF, HMOX1, HYAL2, ITGAM, LY96, MAGEA3, MAP3K5, MUC1, NOG, NOL3, PDK1, PDK2, PLEKHF1, PML, PPP3CC, PRKRA, PSMD10, PTGIS, PTPN1, PTPRC, RNF34, RPS27L, RPS3, RPS7, S100A8, SCRT2, TCF7L2, TERT, TGFBR1, TIMM50, TLR4, TNFRSF10C, TNFRSF12A, TNFRSF1A, TRIM32, TYROBP, UMOD, UNC5B, YWHAH, ZDHHC3
Column: JCLA-36-e24501-s003.txt--id
Caption: proportional hazards regression analysis. For the purpose of performing subsequent analysis, 58 ARGs (Table **S2**)  Table S2  Click here for additional data file

Genes (344): ACSL5, ACTA2, ACTG2, ADA2, ADAMTS14, ADAMTS17, ADAP2, ADGRD1, AIF1, ALOX5, ALOX5AP, AMIGO2, ANK2, ANO5, ANPEP, APOC1, APOE, APOL1, APOL6, ARHGAP22, ARHGAP30, ARHGAP4, ARHGAP9, ASS1, BATF, BIN2, BIRC2, BLVRB, BORCS6, BTK, C1QA, C1QB, C1QC, C1orf162, C2, C3AR1, CA3, CACNA2D4, CALHM6, CCDC3, CCL2, CCL4, CCL4L2, CCR5, CD14, CD163, CD2, CD209, CD24, CD33, CD36, CD37, CD3D, CD3E, CD4, CD48, CD52, CD53, CD68, CD7, CD74, CD82, CD8A, CDCA7, CDCP1, CFI, CGREF1, CHML, CHRM4, CIMIP2B, CKMT2, CLEC5A, CLEC7A, CMTM8, CNN1, COCH, COL11A2, COL13A1, COL24A1, CORO1A, CPE, CRYAB, CSAG1, CSAG3, CSF1, CSF1R, CSF2RB, CTAG2, CXCL12, CYBB, CYTH4, CYTIP, DCUN1D5, DDN, DEF6, DENND1C, DIRAS1, DOCK2, DOK2, DOK3, DPEP1, EBI3, EMILIN3, ENHO, EOMES, ERAP2, ETV4, F13A1, FAM133A, FAT3, FCER1G, FCGR1A, FCGR2A, FCGR3A, FERMT3, FMO3, FOLR2, FPR1, FXYD1, FYB1, GABRA3, GALNT14, GALNT3, GBP5, GGTA1, GIMAP1, GJA5, GLB1L2, GNA15, GNAI1, GPAT2, GPR37, GTSF1, GZMA, GZMH, HBA2, HCK, HCST, HGF, HK3, HLA-DMA, HLA-DMB, HLA-DPB1, HLA-DQB1, HLA-DRA, HLA-DRB1, HMOX1, HSD3B7, IGFBP4, IGSF21, IHH, IL10RA, IL17RB, IL2RG, IL32, INSC, IRX5, ISM1, ITGA3, ITGAL, ITGAM, ITGAX, KBTBD11, KIAA1549L, KIF25, KLHL13, KLHL23, KLRC2, LAG3, LAIR1, LAPTM5, LCP1, LGALS9, LIF, LILRB1, LILRB2, LILRB4, LILRB5, LOXL4, LPAR3, LPAR5, LPL, LRRC1, LRRC25, LST1, LTB, LTK, LY86, LYVE1, LYZ, MAGEA1, MAGEA10, MAGEA11, MAGEA12, MAGEA3, MAGEA6, MAGEB1, MAGEB2, MAGEC2, MAP3K5, MELTF, MFNG, MITF, MLC1, MME, MMP19, MMP20, MNDA, MPEG1, MPV17L, MRC1, MS4A4A, MS4A6A, MS4A7, MSC, MSR1, MUC15, MYC, MYO1F, MYOM2, MYORG, NAA38, NCF4, NCKAP1L, NCR3LG1, NDNF, NFAM1, NGEF, NID2, NKG7, NOTUM, NRROS, OMD, OSM, P2RY6, PAGE2, PAGE2B, PAGE5, PANX3, PARVG, PCED1B, PDCD1LG2, PDE3A, PDGFD, PHOSPHO1, PILRA, PLAU, PLCB4, PLEK, PLEKHF1, PLS1, PNMA5, PODNL1, POSTN, POU2F2, PRAME, PRF1, PRSS35, PSTPIP1, PTAFR, PTCH1, PTPN7, PTPRZ1, PYCARD, RAB20, RAB4B, RAC2, RAMP1, RANGRF, RASSF4, RBM47, RDH10, REEP1, RENBP, RERG, RHBDL2, RHPN2, RNASE1, RNASE2, RNASE6, S100A9, SAMSN1, SASH3, SCG2, SECTM1, SELPLG, SERPINE2, SGMS2, SIGLEC1, SIGLEC14, SIGLEC9, SIRPA, SLC11A1, SLC25A35, SLC29A2, SLC36A2, SLC43A2, SLC8A3, SLCO2B1, SMPD3, SOD3, SOST, SPI1, SPICE1, SPN, SPOCD1, SPSB4, SQLE, SSX1, SSX5, ST6GAL2, STAB1, STX8, SYDE2, TAFA5, TAGLN, TDRP, TGM2, THEMIS2, TLR4, TM4SF1, TMC8, TMEM150B, TMEM176A, TMEM176B, TMEM273, TMIGD3, TMT1B, TMTC2, TNFSF13B, TRAPPC1, TREM2, TRPM2, TRPV2, TUBA3C, TYROBP, VAMP8, VAV1, VCAM1, VMO1, VSIG4, WAS, WNT11, ZNF711
Column: JCLA-36-e24501-s004.txt--gene
Caption: functions across the two clusters, we next identified 389 DEGs (Figure 2A and Table **S4**)  Table S4  Click here for additional data file

Genes (21): ARHGEF2, ATF4, BAK1, BCL10, BNIP3, CRIP1, EYA2, MAGEA3, PDK1, PDK2, PLEKHF1, PML, PSMD10, PTGIS, PTPN1, RNF34, RPS3, TERT, TGFBR1, TRIM32, UNC5B
Column: JCLA-36-e24501.nxml--Gene
Caption: We used the TARGET cohort as the training set, whereas GSE**2**  Coefficients of genes used in the signatureARHGEF2ATF4BAK1BCL10BNIP3CRIP1EYA2MAGEA3PDK1PDK2PLEKHF1PMLPSMD10PTGISPTPN1RNF34RPS3TERTTGFBR1TRIM32UNC5B

Paper: PMC9280000
